Gene lists read by software from the paper's tables and supplementary files (Rummagene). Names were converted to human gene symbols, whatever the organism studied; row order is not kept.

Genes (6): GAPDH, MMP2, MMP9, MTA1, TIMP2, RPN2
Column: ol-16-06-6940.nxml--Name
Caption: sec. Target gene expression was normalized to GAPDH. The primer sequences are summarized in **Table I**  Primer sequences used in the present studyhsa-miR-128U6RPN2p53CyclinD1MMP-2MMP-9MTA1E-cadherinTIMP2GAPDH

Paper: PMC6256417
